Paper: PMC13683456
Source: Rummagene, which extracts columns of genes from supplementary tables. Genes are given as human symbols even where the study used another organism, and not in the table's order.

Column: mmc5.xlsx-Table_S3-Supplementary_Table_S3_Distribution_of_Major_Driver_Gene_Mutations_in_CS1_and_CS2_Subtypes_of_the_TCGA-LUAD_Cohort
Genes (5): KRAS, KEAP1, STK11, EGFR, TP53

Column: mmc5.xlsx-Table_S5-Unnamed_4
Genes (6): KIT, GATA2, CPA3, RGS13, TPSAB1, MS4A2

Column: mmc5.xlsx-Table_S8-Unnamed_5
Genes (66): MALL, BNIP3, GPRIN1, DEFA6, PLAU, CSRNP1, MMP3, SACK1A, SGMS2, KRT23, EPYC, CXCL5, HELLS, MDH1, ADGRF1, NDUFB1, MGST3, SEMA4C, CASP4, ZNF394, FZD8, PPIB, DDX41, BMX, ATIC, FOS, ALOX5, IL6, APLN, FADS2, GP2, PIN4, TSLP, EIF4EBP1, HKDC1, SREBF2, NOD1, TP63, ATF7IP2, A2M, ZFP42, CHEK2, FADD, TMED3, GOPC, KLF6, CAPN8, FLRT3, ELN, FILIP1, CLEC18B, GEMIN6, PHKG2, SPP1, ERO1A, PPP2R2C, NR1H4, FGFR4, STAU1, CNPY2, MMP12, ALDH7A1, NOX1, ARL14EPL, NBPF26, DPP4
